Paper: PMC10998889
Gene lists read by software from the paper's tables and supplementary files (Rummagene). Names were converted to human gene symbols, whatever the organism studied; row order is not kept.

Column: 41698_2024_556_MOESM1_ESM.pdf-369-FRMD8
Genes (12): BPGM BTG2 CRIPT DUS2 DYNLT2B EGR3 FBXO36 LIF MED20 NEMP1 SLC16A6 TDO2

Column: 41698_2024_556_MOESM1_ESM.pdf-370-STAG3L1
Genes (6): ASMTL KDM4D LIN7C MYOM1 NPTX1 THBS1

Column: 41698_2024_556_MOESM1_ESM.pdf-371-NSF
Genes (18): ACHE ANXA2R BZW1 CCN1 IER3 MMP10 PARD6B RASL11B RGS16 RGS20 SLC2A3 SLC35G2 SNRNP27 SPA17 SUMF1 TMX1 TNFRSF25 UBE2D4
